Source: Rummagene, which extracts columns of genes from supplementary tables. Genes are given as human symbols even where the study used another organism, and not in the table's order.

Genes (1739): AAMP, AASDHPPT, ABCA5, ABCF3, ABCG1, ABHD11, ABHD16B, ABHD17B, ABI1, ABLIM2, ABT1, ACAP2, ACBD5, ACER3, ACKR3, ACLY, ACSBG2, ACSF3, ACSS2, ACTA2, ACTL7B, ACTN4, ACTR1A, ACTR2, ACTR3, ACTR3B, ACVR2A, ADAM17, ADAMTS12, ADAP1, ADAR, ADGRA2, ADGRE2, ADGRE5, ADIG, ADIPOR2, ADSS2, AEBP2, AFF1, AFG1L, AFG2B, AFTPH, AGBL2, AGO3, AGPAT1, AGTRAP, AHNAK, AHSA1, AIDA, AIMP1, AKAP10, AKAP8L, AKNA, ALCAM, ALDH16A1, ALDH3B2, ALDH9A1, ALDOA, ALG10, ALG10B, ALKBH7, ALOX5, ALS2, AMD1, ANAPC7, ANKHD1, ANKRD17, ANKRD30BL, ANP32A, ANPEP, ANTXR2, ANXA1, ANXA2, AP2B1, AP2S1, AP3B1, AP3M1, AP5M1, APAF1, APC, APH1A, APLP2, APMAP, APOBR, APTX, ARAP1, ARF1, ARF3, ARF4, ARFGEF2, ARHGAP1, ARHGAP30, ARHGAP45, ARHGAP9, ARHGDIB, ARHGEF1, ARHGEF2, ARHGEF3, ARHGEF37, ARHGEF4, ARK2C, ARL3, ARL4C, ARL6IP5, ARL6IP6, ARL8B, ARNT2, ARPC1B, ARPC2, ARPC3, ARPC4, ARPC5, ARPC5L, ARRB1, ARRDC2, ARRDC3, ASAH1, ASB1, ASB7, ASGR1, ASH1L, ASXL2, ATAD2, ATAD2B, ATF1, ATF5, ATF6B, ATG16L2, ATG7, ATL2, ATOSB, ATP2A2, ATP5MG, ATP6V0A1, ATP6V0B, ATP6V0C, ATP6V1A, ATP6V1B2, ATP6V1E1, ATP6V1G1, ATP6V1H, ATRAID, ATXN3, AVL9, AZI2, B2M, B3GNT2, B4GALT5, BAG5, BAG6, BANF1, BAZ2A, BBC3, BBS2, BBX, BCL2, BCL2L11, BCL2L13, BCL3, BCL6, BCLAF1, BICD1, BICRAL, BID, BIN1, BIN3, BIRC3, BLTP3B, BMP2K, BNIP2, BRCA1, BRD2, BRI3, BTG1, BTN2A1, BTRC, BUB3, BUD31, C10orf120, C11orf58, C14orf180, C15orf40, C16orf46, C1QB, C1orf216, C1orf52, C22orf23, C2CD2, C2orf69, C5, C5AR1, C6orf120, C6orf62, C7orf33, C9orf72, CACHD1, CACNA1I, CACUL1, CACYBP, CALM2, CALML5, CALN1, CALR, CALY, CAMK1, CAMTA1, CAMTA2, CAND1, CANX, CAP1, CAPRIN1, CAPZA1, CAPZA2, CAPZB, CARD16, CARD19, CARTPT, CASS4, CASZ1, CBFA2T3, CBX4, CCDC157, CCDC200, CCDC88A, CCM2, CCN4, CCNG2, CCNH, CCNK, CCNL1, CCNL2, CCNT1, CCNT2, CCT3, CCT7, CCT8L2, CD14, CD300A, CD300E, CD44, CD53, CD58, CD63, CD68, CD74, CD83, CDADC1, CDC14A, CDC27, CDC34, CDC42SE1, CDC50A, CDH4, CDK17, CDKN1A, CDKN1B, CDKN2C, CDT1, CEBPD, CELF2, CEP120, CEP170, CEP295, CERT1, CES2, CFAP184, CFAP36, CFAP418, CFAP77, CFLAR, CGAS, CHD4, CHMP1B, CHMP3, CHMP4B, CHP1, CHRNB1, CIAO2A, CIITA, CINP, CITED2, CKS2, CLCN6, CLEC7A, CLIC1, CLK1, CLMN, CLPX, CLTC, CMC2, CMIP, CMTM3, CNBP, CNOT4, CNOT7, CNOT8, COASY, COG3, COG7, COL22A1, COL6A2, COP1, COPG1, COPS2, COPS3, COPS5, COPS8, COQ10B, CORO1A, CORO1B, CORO7, COX5A, CPEB4, CPT2, CPXM2, CRB2, CRCP, CREB1, CREB5, CREBL2, CRK, CRKL, CRTC2, CRYBG3, CRYL1, CSF1R, CSF2RB, CSF3R, CSK, CSNK1A1, CSNK1G1, CSNK1G2, CSPP1, CST11, CTC1, CTDNEP1, CTDSP2, CTDSPL2, CTSB, CTSD, CTSS, CTSZ, CTTNBP2NL, CTU1, CUTA, CWC15, CWF19L1, CWH43, CXCR4, CYB5B, CYB5D2, CYB5R3, CYB5R4, CYBC1, CYP51A1, CYRIA, CYTH4, CYTIP, DAAM1, DAB2IP, DAGLB, DAZAP2, DBF4, DCAF1, DCAF12, DCAF5, DCLK1, DCP1A, DCP2, DCTN5, DCTN6, DCUN1D4, DDIAS, DDX18, DDX24, DDX3X, DDX47, DDX5, DDX50, DDX60L, DEDD, DEDD2, DEFB115, DENND1C, DENND3, DEPDC1B, DGLUCY, DHTKD1, DHX15, DHX34, DIABLO, DIRAS2, DLAT, DLGAP1, DLGAP4, DMAC1, DNAAF9, DNAJA1, DNAJB11, DNAJB12, DNAJB4, DNAJC10, DNAJC16, DNAJC17, DNAJC27, DOCK10, DOCK2, DOCK4, DOCK5, DOK1, DOK2, DOK3, DPP8, DPYSL2, DR1, DRAP1, DRAXIN, DSCAM, DUSP1, DUSP10, DUSP23, DUSP6, DYNLRB1, DYRK1B, DYSF, DZIP3, EAF1, ECD, EDC3, EDEM3, EED, EEF1AKMT2, EEF1G, EEF2, EEPD1, EFCAB6, EFHD2, EFTUD2, EGR1, EHBP1, EHBP1L1, EHD1, EIF3E, EIF3J, EIF4A3, EIF4E, ELAVL3, ELF2, ELL, ELOB, ELOC, ELOVL1, ELP2, EMB, EMC4, EMC7, EMP3, EMSY, ENG, ENO1, ENTPD6, EPG5, ERAP1, ERBIN, ERC1, ERCC5, ERG, ERO1B, ERP44, ESPNL, ETF1, ETNK1, ETV3, ETV6, EVI2B, EVI5L, EXOSC8, EXOSC9, FAF2, FAHD1, FAIM2, FAM120A, FAM133B, FAM135B, FAM168A, FAM177A1, FAM184A, FAM228B, FAM53A, FANCF, FAR1, FBXL12, FBXO46, FBXW11, FBXW7, FCER1G, FCHSD2, FCMR, FCN1, FEM1B, FERMT3, FES, FGD3, FGFR1OP2, FGR, FHDC1, FHIP1B, FHL3, FIBCD1, FIS1, FKBP2, FKBP3, FLI1, FLOT1, FMNL1, FNDC3B, FNIP1, FNTB, FOS, FOXC1, FOXI2, FOXL1, FOXN2, FOXN3, FOXO3, FOXP1, FSAF1, FTH1, FTL, FUS, FXYD5, FYN, FZD2, GABARAP, GABARAPL1, GABARAPL2, GABBR1, GADD45B, GALNT16, GANC, GAPT, GAR1, GBF1, GCNT2, GGA1, GGNBP2, GGPS1, GHDC, GIMAP5, GIMAP6, GINM1, GIT2, GLDC, GLIPR1, GLOD4, GLTP, GLUL, GMNN, GMPPB, GNA13, GNA15, GNAI2, GNGT2, GOLM1, GOLPH3, GOLT1B, GORAB, GPANK1, GPATCH11, GPATCH2L, GPBP1, GPBP1L1, GPC1, GPR132, GPR35, GPRIN2, GPSM3, GPX1, GRB2, GRIN2A, GRK2, GRM4, GSK3B, GSTO1, GSTZ1, GTF2F1, GTF2F2, GTF2H4, GTF3C2, GTPBP1, GUK1, H1-2, H2AC6, H3C4, H4C16, HADHB, HAVCR2, HBS1L, HCN1, HDAC1, HERC5, HERPUD1, HEXB, HEXIM2, HHEX, HIGD2A, HINFP, HIPK3, HK2, HLA-C, HLA-DRA, HLA-E, HLA-F, HM13, HMBOX1, HMG20B, HMGB2, HMOX1, HNRNPA2B1, HNRNPD, HNRNPDL, HNRNPF, HNRNPH1, HNRNPH3, HNRNPK, HNRNPU, HP1BP3, HSDL1, HSP90AB1, HSPA14, HSPA4, HYPK, ICAM1, ICE1, ICE2, IDI1, IDS, IER2, IER3, IER5, IFFO1, IFI30, IFITM10, IFNAR1, IFNAR2, IFNGR2, IGHMBP2, IL10RA, IL1RN, IL27, IL31RA, ILK, ING2, ING4, INO80, INPP5D, INSIG1, INSR, INTS10, IPO7, IPO8, IPPK, IQGAP2, IQSEC1, IRAG2, IRF2, IRF2BP2, IRGQ, ISG20L2, ISY1, ITGA1, ITGA4, ITGAV, ITGAX, ITGB1BP1, ITGB2, ITPA, ITPKB, ITPRIP, JAGN1, JAKMIP1, JARID2, JMJD6, JTB, JUNB, KATNAL1, KATNIP, KCNAB2, KCNE3, KCNH2, KCNJ18, KCNJ2, KCNJ6, KCNQ3, KCNT1, KCTD10, KCTD12, KCTD15, KDELR1, KDELR2, KDM1B, KDM2A, KDM4C, KDM5B, KDM6B, KGD4, KHDRBS1, KIAA0753, KIAA0930, KIAA1143, KIF1C, KIF5B, KIN, KISS1, KLF10, KLF2, KLF6, KLF7, KLHDC3, KLHL21, KLHL28, KLHL29, KMT2D, KMT2E, KPNA2, KRCC1, KTI12, KYAT1, LAIR1, LAMTOR3, LAMTOR4, LAPTM5, LAT2, LCA5, LCP1, LCP2, LDHA, LDLR, LEMD3, LETM2, LFNG, LGALS1, LGR6, LHFPL2, LILRB2, LIN7A, LIN7C, LMBRD1, LMNA, LMNB1, LNP1, LOC124900286, LOC730098, LOXHD1, LPCAT2, LRCH1, LRCH4, LRP1, LRP10, LRRC27, LRRFIP1, LSM12, LSM3, LSP1, LTA4H, LTBR, LTN1, LUC7L2, LY75-CD302, LYZ, M6PR, MAG, MAMDC2, MAN2B1, MANBA, MAP2K3, MAP3K14, MAP4, MAPKAPK3, MAPRE2, MARCHF1, MARCKS, MARK2, MASP2, MAT2A, MATR3, MAVS, MAX, MB, MBD5, MBP, MCCC1, MCFD2, MCL1, MCM5, MDM2, MDM4, MED10, MED15, MED17, MED18, MED20, MED24, MED28, MED30, MED7, MED9, MEF2C, MEF2D, MERTK, MESD, METTL16, METTL3, MFNG, MFSD12, MGAT1, MICU1, MIDN, MIEF1, MINDY2, MINK1, MKLN1, MKRN1, MLX, MLXIP, MNDA, MNT, MOB3A, MOB4, MON2, MORF4L1, MORN1, MPC1, MPEG1, MPHOSPH8, MPV17, MRPL49, MRPS27, MRPS34, MS4A7, MSH6, MSL2, MSRB1, MTA2, MTAP, MTBP, MTCH1, MTF1, MTHFD2, MTHFR, MTIF3, MTPN, MUC6, MUTYH, MVD, MXD1, MXI1, MXRA8, MYADM, MYBBP1A, MYCBP2, MYD88, MYL12A, MYL6, MYNN, MYO15B, MYO1F, MYO9B, N4BP1, NAA11, NAA15, NAA16, NAA35, NAB2, NACA, NADK, NAGK, NASP, NBR1, NCBP3, NCEH1, NCF2, NCK1, NCK2, NCKAP1L, NCOA3, NCOA7, NCSTN, NDE1, NDRG1, NDRG2, NDUFA11, NDUFA2, NDUFA9, NDUFAB1, NDUFB1, NDUFB8, NDUFS2, NDUFS6, NECAP1, NECAP2, NECTIN2, NF1, NFIX, NFKB2, NFKBIA, NFKBIB, NFKBID, NFKBIE, NFKBIZ, NFX1, NHLRC2, NHP2, NINJ1, NIPBL, NIPSNAP3A, NLRC3, NLRC5, NLRP1, NLRP12, NLRP3, NME6, NOA1, NOC4L, NOL12, NOP10, NOP2, NOP58, NOTCH2, NOTCH2NLA, NPC2, NPM1, NPTN, NPY4R, NR4A2, NRROS, NSD3, NSG2, NSUN4, NSUN6, NTF3, NUAK2, NUB1, NUDC, NUDCD3, NUDT21, NUFIP2, NUMB, NUP155, NUP42, NUP50, NUP85, OAZ1, OAZ2, OCA2, OCIAD1, OGA, OGDHL, OPN4, OPRL1, OPTC, OR11H12, OR4C46, ORAI3, ORC2, OSBPL11, OSBPL2, OSBPL9, OSER1, OSR1, OTOS, OVCA2, OXA1L, PA2G4, PACC1, PACRG, PAICS, PAN3, PANK2, PAPOLA, PAPOLG, PARL, PARP11, PARVG, PBX2, PCBP1, PCBP3, PCED1A, PCF11, PCIF1, PCM1, PCMTD1, PCNP, PCP4, PCYT1A, PDCD4, PDE6D, PDE9A, PDK4, PDRG1, PDXK, PDZD8, PEPD, PER1, PEX11B, PEX13, PEX16, PEX26, PFKM, PFN1, PGLS, PGM2, PHAF1, PHC3, PHF11, PHF12, PHF23, PHYKPL, PIAS1, PIAS4, PICALM, PID1, PIK3AP1, PIK3R1, PIK3R5, PILRA, PIP4K2B, PIP4K2C, PIP4P2, PIP5K1A, PJA2, PKM, PKP4, PLA2G7, PLAUR, PLEC, PLEKHB2, PLEKHO1, PLEKHO2, PLK3, PLK4, PLPBP, PLSCR1, PLXDC2, PLXNB2, PMF1-BGLAP, PML, PNMA6E, PNN, PODXL, POLD4, POLR1D, POLR2H, POMP, POP4, POTEA, POU2F2, PPARD, PPIA, PPIF, PPIL3, PPIL4, PPM1B, PPM1D, PPM1F, PPM1G, PPP1CA, PPP1CB, PPP1R10, PPP1R11, PPP1R12A, PPP1R12B, PPP1R14C, PPP1R15A, PPP1R15B, PPP1R18, PPP1R3E, PPP1R9B, PPP2R1A, PPP6R2, PRDM1, PRDM8, PRDX1, PREX1, PRKACA, PRKAR1A, PRKCD, PRKD2, PRLH, PRMT2IP, PROSER3, PRPF18, PRPF38A, PRPF38B, PRPF8, PRR12, PRR13, PRR23E, PSAP, PSMB10, PSMB3, PSMC6, PSMD14, PSMD3, PSME1, PSME4, PSMG1, PSTPIP1, PTAFR, PTBP2, PTCH1, PTDSS1, PTGER4, PTGES3, PTK2B, PTMA, PTP4A1, PTP4A2, PTPA, PTPN1, PTPN12, PTPN6, PTPRE, PUS1, PWWP2B, PXDN, QTRT2, RAB10, RAB18, RAB21, RAB31, RAB33B, RAB37, RAB3GAP2, RAB5A, RAB5B, RAB6A, RAB8B, RABGEF1, RAC1, RAC2, RACK1, RAD50, RAD51D, RAP2B, RAPGEF1, RARA, RARS1, RASA1, RASA3, RASGEF1B, RASGRF1, RASSF1, RASSF3, RBBP6, RBFOX1, RBM19, RBM23, RBM25, RBM4, RBM7, RBSN, RCC1, RECQL5, REEP4, REL, RELCH, RELL2, RELT, REPIN1, RERE, RFK, RFX2, RFXANK, RGL2, RGS19, RHOG, RHOQ, RIC8A, RILPL1, RILPL2, RIN2, RIN3, RIOK3, RIPOR1, RMDN3, RNASEK, RNF10, RNF114, RNF115, RNF121, RNF125, RNF13, RNF145, RNF146, RNF168, RNF181, RNF19B, RNF26, RNF34, RNF41, RNF44, RNF6, RNH1, ROCK1, ROR2, RPF2, RPL15, RPL24, RPL26, RPL27, RPL27A, RPL30, RPL31, RPL34, RPL36, RPL37A, RPL38, RPL41, RPL5, RPL7A, RPL7L1, RPL9, RPN1, RPN2, RPS12, RPS14, RPS15A, RPS19BP1, RPS21, RPS27L, RPS28, RPS29, RPS6KA1, RPTOR, RREB1, RRP1, RRP12, RSBN1, RSBN1L, RSF1, RSRP1, RTF1, RTN3, RTN4, RTP5, RUNX1, RUNX2, RUNX3, RWDD2B, RYBP, S100A11, S100A13, S100A6, S1PR4, SAFB, SAMHD1, SAMSN1, SAMTOR, SAP18, SAP30, SARAF, SARNP, SCAF11, SCO1, SDC1, SDCBP, SDHD, SEC11A, SEC22C, SEC23B, SEC31A, SEC61B, SECISBP2, SECISBP2L, SEMA3C, SEMA6B, SENP5, SEPTIN2, SEPTIN9, SERAC1, SERF2, SERINC5, SERP1, SERPINB8, SERPINB9, SERTAD1, SERTAD2, SETD5, SETX, SF3B1, SF3B5, SFSWAP, SFT2D1, SFXN3, SGK1, SH2B3, SH2D4B, SH3BGRL3, SH3BP1, SH3BP2, SH3BP5L, SH3TC1, SHANK2, SHC1, SHISA7, SHISAL1, SIGLEC9, SIPA1, SIRAL1, SIRPA, SKA2, SKA3, SKAP2, SKP1, SLA, SLC11A2, SLC15A3, SLC15A4, SLC16A3, SLC22A12, SLC22A4, SLC25A12, SLC25A17, SLC25A19, SLC25A24, SLC25A3, SLC2A3, SLC30A1, SLC30A7, SLC35B4, SLC35C1, SLC38A2, SLC3A2, SLC43A3, SLC5A9, SLC6A6, SLC71A1, SLC7A10, SLC9A1, SLC9A3, SLC9D1, SLF2, SMAD7, SMAP2, SMARCA2, SMARCA5, SMC4, SMC5, SMG7, SMG8, SMIM12, SMIM7, SMOC2, SNRNP48, SNRNP70, SNRPA1, SNRPD2, SNRPG, SNX1, SNX16, SNX17, SNX2, SNX32, SNX6, SOCS3, SON, SORL1, SP1, SP3, SPAG4, SPAG9, SPATA1, SPATA2, SPCS2, SPEN, SPG21, SPI1, SPICE1, SPIN4, SPMIP1, SPNS1, SPOP, SPRING1, SPRY3, SPTLC1, SQOR, SQSTM1, SRBD1, SRGN, SRRM1, SRRT, SRSF1, SRSF3, SS18, SSH2, SSU72, ST18, ST3GAL1, ST6GAL1, ST8SIA4, STAM, STAT2, STAT6, STK10, STK25, STK38, STK4, STRAP, STRIP1, STT3A, STX12, STX4, STXBP3, SUB1, SUCLG1, SULT1A1, SUMO1, SUPT16H, SUPT3H, SUPT4H1, SUPT5H, SV2B, SWAP70, SWT1, SYK, SYNCRIP, SYT2, SYVN1, TACC1, TAFA5, TAGAP, TAGLN2, TANK, TAOK2, TAP1, TAPBP, TAS2R40, TATDN1, TATDN3, TAX1BP1, TBC1D14, TBC1D16, TBC1D2, TBC1D22A, TBC1D5, TBXAS1, TCAIM, TCERG1, TCF20, TCIRG1, TCOF1, TCP11L1, TCP11L2, TDP2, TDRD7, TENT2, TENT5A, TEP1, TERF2IP, TET2, TEX264, TFCP2L1, TFDP1, TFF3, TFIP11, TFPT, TFRC, TGDS, TGFB1, TGIF1, TGS1, THADA, THAP2, THBS2, THEMIS2, THNSL1, THOC6, THRAP3, TIA1, TICAM1, TIMM17A, TIMM21, TIMM9, TIMMDC1, TIPARP, TJAP1, TKT, TLE3, TLR10, TLR2, TLR4, TM9SF2, TM9SF4, TMBIM6, TMED5, TMEM116, TMEM119, TMEM131, TMEM131L, TMEM132D, TMEM167B, TMEM175, TMEM192, TMEM214, TMEM33, TMEM41A, TMEM43, TMEM50A, TMEM59, TMEM69, TMEM72, TMEM87B, TMEM91, TMPPE, TMSB10, TMTC2, TMX1, TMX3, TNF, TNFAIP8, TNFRSF10A, TNFRSF14, TNFRSF19, TNFRSF1A, TNKS, TNPO3, TNRC18, TOB2, TOM1, TOMM6, TOR1AIP1, TOR1AIP2, TP53I11, TP53INP2, TP53RK, TPD52L2, TPM3, TPM4, TPO, TPP1, TPTE, TRA2A, TRA2B, TRAF3, TRAFD1, TRAPPC3, TRAPPC4, TRAPPC6B, TRERF1, TRIB1, TRIM21, TRIM25, TRIM26, TRIM27, TRIM32, TRIM33, TRIM4, TRIM49B, TRIOBP, TRMT44, TRPV2, TRPV6, TSC22D4, TSFM, TSG101, TSLIG3A, TTC32, TTC9C, TTYH3, TUBA1A, TUBB4A, TUBGCP3, TWIST2, TXN2, TXNIP, TXNRD1, TYROBP, TYW2, UBA2, UBAC1, UBAP2, UBAP2L, UBE2B, UBE2D3, UBE2E2, UBE2K, UBE2QL1, UBE2V2, UBE2W, UBE4B, UBIAD1, UBL3, UBL5, UBR1, UBR2, UCN3, UCP2, UEVLD, UGP2, UIMC1, UNC45B, UPF2, UPP1, UQCC3, UQCR10, UQCRC1, UQCRC2, UQCRH, URI1, UROC1, USP32, USP35, USPL1, UTP3, UTP6, VAMP4, VAV1, VAV2, VCP, VEGFA, VPS13B, VPS18, VPS26C, VPS35, VPS41, VPS52, VSIR, VSTM2L, VWC2, VWCE, WAPL, WASF2, WASHC5, WBP1L, WDFY1, WDFY2, WDR1, WDR20, WDR37, WDR43, WDR47, WDR59, WDR74, WDR77, WIPF1, WNT7B, WSB2, XAB2, XPO1, XRCC5, XRN2, XYLT1, YME1L1, YTHDC1, YWHAE, YWHAG, YY1, YY1AP1, ZBTB18, ZBTB38, ZBTB40, ZBTB43, ZBTB48, ZBTB6, ZBTB7A, ZBTB7B, ZC3H12A, ZC3H15, ZC3H4, ZC3H7A, ZC3HAV1, ZCCHC10, ZCCHC8, ZDHHC11, ZDHHC14, ZDHHC6, ZFAND5, ZFP36, ZFP36L1, ZFP36L2, ZFYVE27, ZIC3, ZMPSTE24, ZNF100, ZNF121, ZNF146, ZNF184, ZNF2, ZNF202, ZNF224, ZNF250, ZNF267, ZNF281, ZNF287, ZNF32, ZNF33A, ZNF33B, ZNF384, ZNF385A, ZNF394, ZNF398, ZNF429, ZNF436, ZNF44, ZNF469, ZNF470, ZNF512, ZNF516, ZNF529, ZNF536, ZNF552, ZNF568, ZNF586, ZNF587, ZNF592, ZNF613, ZNF627, ZNF646, ZNF672, ZNF687, ZNF691, ZNF71, ZNF716, ZNF76, ZNF77, ZNF786, ZNF789, ZNF830, ZNF836, ZNF846, ZNF862, ZNF92, ZRANB3, ZSWIM4, ZSWIM6, ZUP1, ZXDA, ZYG11B
Column: 41467_2019_9970_MOESM15_ESM.xls-MACS2_BC313_6h_CFMS_peaks_annot-Nearest_Ensembl
Caption: event by treating monocytes with CSF-1 for only 6 h. ChIP-seq experiments (Supplementary Data **12**)  Supplementary Data 12

Genes (1739): AAMP, AASDHPPT, ABCA5, ABCF3, ABCG1, ABHD11, ABHD16B, ABHD17B, ABI1, ABLIM2, ABT1, ACAP2, ACBD5, ACER3, ACKR3, ACLY, ACSBG2, ACSF3, ACSS2, ACTA2, ACTL7B, ACTN4, ACTR1A, ACTR2, ACTR3, ACTR3B, ACVR2A, ADAM17, ADAMTS12, ADAP1, ADAR, ADGRA2, ADGRE2, ADGRE5, ADIG, ADIPOR2, ADSS2, AEBP2, AFF1, AFG1L, AFG2B, AFTPH, AGBL2, AGO3, AGPAT1, AGTRAP, AHNAK, AHSA1, AIDA, AIMP1, AKAP10, AKAP8L, AKNA, ALCAM, ALDH16A1, ALDH3B2, ALDH9A1, ALDOA, ALG10, ALG10B, ALKBH7, ALOX5, ALS2, AMD1, ANAPC7, ANKHD1, ANKRD17, ANKRD30BL, ANP32A, ANPEP, ANTXR2, ANXA1, ANXA2, AP2B1, AP2S1, AP3B1, AP3M1, AP5M1, APAF1, APC, APH1A, APLP2, APMAP, APOBR, APTX, ARAP1, ARF1, ARF3, ARF4, ARFGEF2, ARHGAP1, ARHGAP30, ARHGAP45, ARHGAP9, ARHGDIB, ARHGEF2, ARHGEF3, ARHGEF37, ARHGEF4, ARK2C, ARL3, ARL4C, ARL6IP5, ARL6IP6, ARL8B, ARNT2, ARPC1B, ARPC2, ARPC3, ARPC4, ARPC5, ARPC5L, ARRB1, ARRDC2, ARRDC3, ASAH1, ASB1, ASB7, ASGR1, ASH1L, ASXL2, ATAD2, ATAD2B, ATF1, ATF5, ATF6B, ATG16L2, ATG7, ATL2, ATOSB, ATP2A2, ATP5MG, ATP6V0A1, ATP6V0B, ATP6V0C, ATP6V1A, ATP6V1B2, ATP6V1E1, ATP6V1G1, ATP6V1H, ATRAID, ATXN3, AVL9, AZI2, B2M, B3GNT2, B4GALT5, BAG5, BAG6, BAGE, BANF1, BAZ2A, BBC3, BBS2, BBX, BCL2, BCL2L11, BCL2L13, BCL3, BCL6, BCLAF1, BICD1, BICRAL, BID, BIN1, BIN3, BIRC3, BLTP3B, BMP2K, BNIP2, BRCA1, BRD2, BRI3, BTG1, BTN2A1, BTRC, BUB3, BUD31, C10orf120, C11orf58, C14orf180, C15orf40, C16orf46, C16orf82, C1QB, C1orf216, C1orf52, C22orf23, C2CD2, C2orf69, C5, C5AR1, C6orf120, C6orf62, C7orf33, C9orf72, CACHD1, CACNA1I, CACUL1, CACYBP, CALM2, CALML5, CALN1, CALR, CALY, CAMK1, CAMTA1, CAMTA2, CAND1, CANX, CAP1, CAPRIN1, CAPZA1, CAPZA2, CAPZB, CARD16, CARD19, CARTPT, CASS4, CASZ1, CBFA2T3, CBX4, CCDC157, CCDC200, CCDC88A, CCM2, CCN4, CCNG2, CCNH, CCNK, CCNL1, CCNL2, CCNT1, CCNT2, CCT3, CCT7, CCT8L2, CD14, CD300A, CD300E, CD44, CD53, CD58, CD63, CD68, CD74, CD83, CDADC1, CDC14A, CDC27, CDC34, CDC42SE1, CDC50A, CDH4, CDK17, CDKN1A, CDKN1B, CDKN2C, CDT1, CEBPD, CELF2, CEP120, CEP170, CEP295, CERT1, CES2, CFAP184, CFAP36, CFAP418, CFAP77, CFLAR, CGAS, CHD4, CHMP1B, CHMP3, CHMP4B, CHN2, CHP1, CHRNB1, CIAO2A, CIITA, CINP, CITED2, CKS2, CLCN6, CLEC7A, CLIC1, CLK1, CLMN, CLPX, CLTC, CMC2, CMIP, CMTM3, CNBP, CNOT4, CNOT7, CNOT8, COASY, COG3, COG7, COG8, COL22A1, COL6A2, COP1, COPG1, COPS2, COPS3, COPS5, COPS8, COQ10B, CORO1A, CORO1B, CORO7, COX5A, CPEB4, CPT2, CPXM2, CRB2, CRCP, CREB1, CREB5, CREBL2, CRK, CRKL, CRTC2, CRYBG3, CRYL1, CSF1R, CSF2RB, CSF3R, CSK, CSNK1A1, CSNK1G1, CSNK1G2, CSPP1, CST11, CTC1, CTDNEP1, CTDSP2, CTDSPL2, CTSB, CTSD, CTSS, CTSZ, CTTNBP2NL, CTU1, CUTA, CWC15, CWF19L1, CWH43, CXCR4, CYB5B, CYB5D2, CYB5R3, CYB5R4, CYBC1, CYP51A1, CYRIA, CYTH4, CYTIP, DAAM1, DAB2IP, DAGLB, DAZAP2, DBF4, DCAF1, DCAF12, DCAF5, DCLK1, DCP1A, DCP2, DCTN5, DCTN6, DCUN1D4, DDIAS, DDX18, DDX24, DDX3X, DDX47, DDX5, DDX50, DDX60L, DEDD, DEDD2, DEFB115, DENND1C, DENND3, DEPDC1B, DGLUCY, DHTKD1, DHX15, DHX34, DIABLO, DIRAS2, DLAT, DLGAP1, DLGAP4, DMAC1, DNAAF9, DNAJA1, DNAJB11, DNAJB12, DNAJB4, DNAJC10, DNAJC16, DNAJC17, DNAJC27, DOCK10, DOCK2, DOCK4, DOCK5, DOK1, DOK2, DOK3, DPP8, DPYSL2, DR1, DRAP1, DRAXIN, DSCAM, DUSP1, DUSP10, DUSP23, DUSP6, DYNLRB1, DYRK1B, DYSF, DZIP3, EAF1, ECD, EDC3, EDEM3, EED, EEF1AKMT2, EEF1G, EEF2, EEPD1, EFCAB6, EFHD2, EFTUD2, EGR1, EHBP1, EHBP1L1, EHD1, EIF3E, EIF3J, EIF4A3, EIF4E, ELAVL3, ELF2, ELL, ELOB, ELOC, ELOVL1, ELP2, EMB, EMC4, EMC7, EMP3, EMSY, ENG, ENO1, ENTPD6, EPG5, ERAP1, ERBIN, ERC1, ERCC5, ERG, ERO1B, ERP44, ESPNL, ETF1, ETNK1, ETV3, ETV6, EVI2B, EVI5L, EXOSC8, EXOSC9, FAF2, FAHD1, FAIM2, FAM120A, FAM133B, FAM135B, FAM168A, FAM177A1, FAM184A, FAM228B, FAM53A, FANCF, FAR1, FBXL12, FBXO46, FBXW11, FBXW7, FCER1G, FCHSD2, FCMR, FCN1, FEM1B, FERMT3, FES, FGD3, FGFR1OP2, FGR, FHDC1, FHIP1B, FHL3, FIBCD1, FIS1, FKBP2, FKBP3, FLI1, FLOT1, FMNL1, FNDC3B, FNIP1, FNTB, FOS, FOXC1, FOXI2, FOXL1, FOXN2, FOXN3, FOXO3, FOXP1, FSAF1, FTH1, FTL, FUS, FXYD5, FYN, FZD2, GABARAP, GABARAPL1, GABARAPL2, GABBR1, GADD45B, GALNT16, GANC, GAPT, GAR1, GBF1, GCNT2, GGA1, GGNBP2, GGPS1, GHDC, GIMAP5, GIMAP6, GINM1, GIT2, GLDC, GLIPR1, GLOD4, GLTP, GLUL, GMNN, GMPPB, GNA13, GNA15, GNAI2, GNGT2, GOLM1, GOLPH3, GOLT1B, GORAB, GPANK1, GPATCH11, GPATCH2L, GPBP1, GPBP1L1, GPC1, GPR132, GPR35, GPRIN2, GPSM3, GPX1, GRB2, GRIN2A, GRK2, GRM4, GSK3B, GSTO1, GSTZ1, GTF2F1, GTF2F2, GTF2H4, GTF3C2, GTPBP1, GUK1, H1-2, H2AC6, H3C4, H4C16, HADHB, HAVCR2, HBS1L, HCN1, HDAC1, HERC5, HERPUD1, HEXB, HEXIM2, HHEX, HIGD2A, HINFP, HIPK3, HK2, HLA-C, HLA-DRA, HLA-E, HLA-F, HM13, HMBOX1, HMG20B, HMGB2, HMOX1, HNRNPA2B1, HNRNPD, HNRNPDL, HNRNPF, HNRNPH1, HNRNPH3, HNRNPK, HNRNPU, HP1BP3, HSDL1, HSP90AB1, HSPA14, HSPA4, HYPK, ICAM1, ICE1, ICE2, IDI1, IDS, IER2, IER3, IER5, IFFO1, IFI30, IFITM10, IFNAR1, IFNAR2, IFNGR2, IGHMBP2, IL10RA, IL1RN, IL27, IL31RA, ILK, ING2, ING4, INO80, INPP5D, INSIG1, INSR, INTS10, IPO7, IPO8, IPPK, IQGAP2, IQSEC1, IRAG2, IRF2, IRF2BP2, IRGQ, ISG20L2, ISY1, ITGA1, ITGA4, ITGAV, ITGAX, ITGB1BP1, ITGB2, ITPA, ITPKB, ITPRIP, JAGN1, JAKMIP1, JARID2, JMJD6, JTB, JUNB, KATNAL1, KATNIP, KCNAB2, KCNE3, KCNH2, KCNJ18, KCNJ2, KCNJ6, KCNQ3, KCNT1, KCTD10, KCTD12, KCTD15, KDELR1, KDELR2, KDM1B, KDM2A, KDM4C, KDM5B, KDM6B, KGD4, KHDRBS1, KIAA0753, KIAA0930, KIAA1143, KIF1C, KIF5B, KIN, KISS1, KLF10, KLF2, KLF6, KLF7, KLHDC3, KLHL21, KLHL28, KLHL29, KMT2D, KMT2E, KPNA2, KRCC1, KTI12, KYAT1, LAIR1, LAMTOR3, LAMTOR4, LAPTM5, LAT2, LCA5, LCP1, LCP2, LDHA, LDLR, LEMD3, LETM2, LFNG, LGALS1, LGR6, LHFPL2, LILRB2, LIN7A, LIN7C, LMBRD1, LMNA, LMNB1, LNP1, LOC730098, LOXHD1, LPCAT2, LRCH1, LRCH4, LRP1, LRP10, LRRC27, LRRFIP1, LSM12, LSM3, LSP1, LTA4H, LTBR, LTN1, LUC7L2, LY75-CD302, LYZ, M6PR, MAG, MAMDC2, MAN2B1, MANBA, MAP2K3, MAP3K14, MAP4, MAPKAPK3, MAPRE2, MARCHF1, MARCKS, MARK2, MASP2, MAT2A, MATR3, MAVS, MAX, MB, MBD5, MBP, MCCC1, MCFD2, MCL1, MCM5, MDM2, MDM4, MED10, MED15, MED17, MED18, MED20, MED24, MED28, MED30, MED7, MED9, MEF2C, MEF2D, MERTK, MESD, METTL16, METTL3, MFNG, MFSD12, MGAT1, MICU1, MIDN, MIEF1, MINDY2, MINK1, MKLN1, MKRN1, MLX, MLXIP, MNDA, MNT, MOB3A, MOB4, MON2, MORF4L1, MORN1, MPC1, MPEG1, MPHOSPH8, MPV17, MRPL49, MRPS27, MRPS34, MS4A7, MSH6, MSL2, MSRB1, MTA2, MTAP, MTBP, MTCH1, MTF1, MTHFD2, MTHFR, MTIF3, MTPN, MUC6, MUTYH, MVD, MXD1, MXI1, MXRA8, MYADM, MYBBP1A, MYCBP2, MYD88, MYL12A, MYL6, MYNN, MYO15B, MYO1F, MYO9B, N4BP1, NAA11, NAA15, NAA16, NAA35, NAB2, NACA, NADK, NAGK, NASP, NBR1, NCBP3, NCEH1, NCF2, NCK1, NCK2, NCKAP1L, NCOA3, NCOA7, NCSTN, NDE1, NDRG1, NDRG2, NDUFA11, NDUFA2, NDUFA9, NDUFAB1, NDUFB1, NDUFB8, NDUFS2, NDUFS6, NECAP1, NECAP2, NECTIN2, NF1, NFIX, NFKB2, NFKBIA, NFKBIB, NFKBID, NFKBIE, NFKBIZ, NFX1, NHLRC2, NHP2, NINJ1, NIPBL, NIPSNAP3A, NLRC3, NLRC5, NLRP1, NLRP12, NLRP3, NME6, NOA1, NOC4L, NOL12, NOP10, NOP2, NOP58, NOTCH2, NPC2, NPEPL1, NPM1, NPTN, NPY4R, NR4A2, NRROS, NSD3, NSG2, NSUN4, NSUN6, NTF3, NUAK2, NUB1, NUDC, NUDCD3, NUDT21, NUFIP2, NUMB, NUP155, NUP42, NUP50, NUP85, OAZ1, OAZ2, OCA2, OCIAD1, OGA, OGDHL, OPN4, OPRL1, OPTC, OR11H12, OR4C46, ORAI3, ORC2, OSBPL11, OSBPL2, OSBPL9, OSER1, OSR1, OTOS, OVCA2, OXA1L, PA2G4, PACC1, PACRG, PAICS, PAN3, PANK2, PAPOLA, PAPOLG, PARL, PARP11, PARVG, PBX2, PCBP1, PCBP3, PCED1A, PCF11, PCIF1, PCM1, PCMTD1, PCNP, PCP4, PCYT1A, PDCD4, PDE6D, PDE9A, PDK4, PDRG1, PDXK, PDZD8, PEPD, PER1, PEX11B, PEX13, PEX16, PEX26, PFKM, PFN1, PGLS, PGM2, PHAF1, PHC3, PHF11, PHF12, PHF23, PHYKPL, PIAS1, PIAS4, PICALM, PID1, PIK3AP1, PIK3R1, PIK3R5, PILRA, PIP4K2B, PIP4K2C, PIP4P2, PIP5K1A, PJA2, PKM, PKP4, PLA2G7, PLAUR, PLEC, PLEKHB2, PLEKHO1, PLEKHO2, PLK3, PLK4, PLPBP, PLSCR1, PLXDC2, PLXNB2, PMF1-BGLAP, PML, PNMA6E, PNN, PODXL, POLD4, POLR1D, POLR2H, POMP, POP4, POTEA, POU2F2, PPARD, PPIA, PPIF, PPIL3, PPIL4, PPM1B, PPM1D, PPM1F, PPM1G, PPP1CA, PPP1CB, PPP1R10, PPP1R11, PPP1R12A, PPP1R12B, PPP1R14C, PPP1R15A, PPP1R15B, PPP1R18, PPP1R3E, PPP1R9B, PPP2R1A, PPP6R2, PRDM1, PRDM8, PRDX1, PREX1, PRKACA, PRKAR1A, PRKCD, PRKD2, PRLH, PRMT2IP, PROSER3, PRPF18, PRPF38A, PRPF38B, PRPF8, PRR12, PRR13, PRR23E, PSAP, PSMB10, PSMB3, PSMC6, PSMD14, PSMD3, PSME1, PSME4, PSMG1, PSTPIP1, PTAFR, PTBP2, PTCH1, PTDSS1, PTGER4, PTGES3, PTK2B, PTMA, PTP4A1, PTP4A2, PTPA, PTPN1, PTPN12, PTPN6, PTPRE, PUS1, PWWP2B, PXDN, QTRT2, RAB10, RAB18, RAB21, RAB31, RAB33B, RAB37, RAB3GAP2, RAB5A, RAB5B, RAB6A, RAB8B, RABGEF1, RAC1, RAC2, RACK1, RAD50, RAD51D, RAP2B, RAPGEF1, RARA, RARS1, RASA1, RASA3, RASGEF1B, RASGRF1, RASSF1, RASSF3, RBBP6, RBFOX1, RBM19, RBM23, RBM25, RBM4, RBM7, RBSN, RCC1, RECQL5, REEP4, REL, RELCH, RELL2, RELT, REPIN1, RERE, RFK, RFX2, RFXANK, RGL2, RGS19, RHOG, RHOQ, RIC8A, RILPL1, RILPL2, RIN2, RIN3, RIOK3, RIPOR1, RMDN3, RNASEK, RNF10, RNF114, RNF115, RNF121, RNF125, RNF13, RNF145, RNF146, RNF168, RNF181, RNF19B, RNF26, RNF34, RNF41, RNF44, RNF6, RNH1, ROCK1, ROR2, RPF2, RPL15, RPL24, RPL26, RPL27, RPL27A, RPL30, RPL31, RPL34, RPL36, RPL37A, RPL38, RPL41, RPL5, RPL7A, RPL7L1, RPL9, RPN1, RPN2, RPS12, RPS14, RPS15A, RPS19BP1, RPS21, RPS27L, RPS28, RPS29, RPS6KA1, RPTOR, RREB1, RRP1, RRP12, RSBN1, RSBN1L, RSF1, RSRP1, RTF1, RTN3, RTN4, RTP5, RUNX1, RUNX2, RUNX3, RWDD2B, RYBP, S100A11, S100A13, S100A6, S1PR3, S1PR4, SAFB, SAMHD1, SAMSN1, SAMTOR, SAP18, SAP30, SARAF, SARNP, SCAF11, SCO1, SDC1, SDCBP, SDHD, SEC11A, SEC22C, SEC23B, SEC31A, SEC61B, SECISBP2, SECISBP2L, SEMA3C, SEMA6B, SENP5, SERAC1, SERF2, SERINC5, SERP1, SERPINB8, SERPINB9, SERTAD1, SERTAD2, SETD5, SETX, SF3B1, SF3B5, SFSWAP, SFT2D1, SFXN3, SGK1, SH2B3, SH2D4B, SH3BGRL3, SH3BP1, SH3BP2, SH3BP5L, SH3TC1, SHANK2, SHC1, SHISA7, SHISAL1, SIGLEC9, SIPA1, SIRAL1, SIRPA, SKA2, SKA3, SKAP2, SKP1, SLA, SLC11A2, SLC15A3, SLC15A4, SLC16A3, SLC22A12, SLC22A4, SLC25A12, SLC25A17, SLC25A19, SLC25A24, SLC25A3, SLC2A3, SLC30A1, SLC30A7, SLC35B4, SLC35C1, SLC38A2, SLC3A2, SLC43A3, SLC5A9, SLC6A6, SLC71A1, SLC7A10, SLC9A1, SLC9A3, SLC9D1, SLF2, SMAD7, SMAP2, SMARCA2, SMARCA5, SMC4, SMC5, SMG7, SMG8, SMIM12, SMIM7, SMOC2, SNRNP48, SNRNP70, SNRPA1, SNRPD2, SNRPG, SNX1, SNX16, SNX17, SNX2, SNX32, SNX6, SOCS3, SON, SORL1, SP1, SP3, SPAG4, SPAG9, SPATA1, SPATA2, SPCS2, SPEN, SPG21, SPI1, SPICE1, SPIN4, SPNS1, SPOP, SPRING1, SPRY3, SPTLC1, SQOR, SQSTM1, SRBD1, SRGN, SRRM1, SRRT, SRSF1, SRSF3, SS18, SSH2, SSU72, ST18, ST3GAL1, ST6GAL1, ST8SIA4, STAM, STAT2, STAT6, STK10, STK25, STK38, STK4, STRAP, STRIP1, STT3A, STX12, STX4, STXBP3, SUB1, SUCLG1, SULT1A1, SUMO1, SUPT16H, SUPT3H, SUPT4H1, SUPT5H, SV2B, SWAP70, SWT1, SYK, SYNCRIP, SYT2, SYVN1, TACC1, TAFA5, TAGAP, TAGLN2, TANK, TAOK2, TAP1, TAPBP, TAS2R40, TATDN1, TATDN3, TAX1BP1, TBC1D14, TBC1D16, TBC1D2, TBC1D22A, TBC1D5, TBXAS1, TCAIM, TCERG1, TCF20, TCIRG1, TCOF1, TCP11L1, TCP11L2, TDP2, TDRD7, TENT2, TENT5A, TEP1, TERF2IP, TET2, TEX264, TFCP2L1, TFDP1, TFF3, TFIP11, TFPT, TFRC, TGDS, TGFB1, TGIF1, TGS1, THADA, THAP2, THBS2, THEMIS2, THNSL1, THOC6, THRAP3, TIA1, TICAM1, TIMM17A, TIMM21, TIMM9, TIMMDC1, TIPARP, TJAP1, TKT, TLE3, TLR10, TLR2, TLR4, TM9SF2, TM9SF4, TMBIM6, TMED5, TMEM116, TMEM119, TMEM131, TMEM131L, TMEM132D, TMEM167B, TMEM175, TMEM192, TMEM214, TMEM33, TMEM41A, TMEM43, TMEM50A, TMEM59, TMEM69, TMEM72, TMEM87B, TMEM91, TMPPE, TMSB10, TMTC2, TMX1, TMX3, TNF, TNFAIP8, TNFAIP8L2-SCNM1, TNFRSF10A, TNFRSF14, TNFRSF19, TNFRSF1A, TNKS, TNPO3, TNRC18, TOB2, TOM1, TOMM6, TOR1AIP1, TOR1AIP2, TP53I11, TP53INP2, TP53RK, TPD52L2, TPM3, TPM4, TPO, TPP1, TPTE, TRA2A, TRA2B, TRAF3, TRAFD1, TRAPPC3, TRAPPC4, TRAPPC6B, TRERF1, TRIB1, TRIM21, TRIM25, TRIM26, TRIM27, TRIM32, TRIM33, TRIM4, TRIM49B, TRIOBP, TRMT44, TRPV2, TRPV6, TSC22D4, TSFM, TSG101, TSLIG3A, TTC32, TTC9C, TTYH3, TUBA1A, TUBB4A, TUBGCP3, TWIST2, TXN2, TXNIP, TXNRD1, TYROBP, TYW2, UBA2, UBAC1, UBAP2, UBAP2L, UBE2B, UBE2D3, UBE2E2, UBE2K, UBE2QL1, UBE2V2, UBE2W, UBE4B, UBIAD1, UBL3, UBL5, UBR1, UBR2, UCN3, UCP2, UEVLD, UGP2, UIMC1, UNC45B, UPF2, UPP1, UQCC3, UQCR10, UQCRC1, UQCRC2, UQCRH, URI1, UROC1, USP32, USP35, USPL1, UTP3, UTP6, VAMP4, VAV1, VAV2, VCP, VEGFA, VPS13B, VPS18, VPS26C, VPS35, VPS41, VPS52, VSIR, VSTM2L, VWC2, VWCE, WAPL, WASF2, WASHC5, WBP1L, WDFY1, WDFY2, WDR1, WDR20, WDR37, WDR43, WDR47, WDR59, WDR74, WDR77, WIPF1, WNT7B, WSB2, XAB2, XPO1, XRCC5, XRN2, XYLT1, YME1L1, YTHDC1, YWHAE, YWHAG, YY1, YY1AP1, ZBTB18, ZBTB38, ZBTB40, ZBTB43, ZBTB48, ZBTB6, ZBTB7A, ZBTB7B, ZC3H12A, ZC3H15, ZC3H4, ZC3H7A, ZC3HAV1, ZCCHC10, ZCCHC8, ZDHHC11, ZDHHC14, ZDHHC6, ZFAND5, ZFP36, ZFP36L1, ZFP36L2, ZFYVE27, ZIC3, ZMPSTE24, ZNF100, ZNF121, ZNF146, ZNF184, ZNF2, ZNF202, ZNF224, ZNF250, ZNF267, ZNF281, ZNF287, ZNF32, ZNF33A, ZNF33B, ZNF384, ZNF385A, ZNF394, ZNF398, ZNF429, ZNF436, ZNF44, ZNF469, ZNF470, ZNF512, ZNF516, ZNF529, ZNF536, ZNF552, ZNF568, ZNF586, ZNF587, ZNF592, ZNF613, ZNF627, ZNF646, ZNF672, ZNF687, ZNF691, ZNF71, ZNF716, ZNF76, ZNF77, ZNF786, ZNF789, ZNF830, ZNF836, ZNF862, ZNF92, ZRANB3, ZSWIM4, ZSWIM6, ZUP1, ZXDA, ZYG11B
Column: 41467_2019_9970_MOESM15_ESM.xls-MACS2_BC313_6h_CFMS_peaks_annot-Gene_Name
Caption: event by treating monocytes with CSF-1 for only 6 h. ChIP-seq experiments (Supplementary Data **12**)  Supplementary Data 12

Paper: PMC6486619 (part 7 of 8)
